Source: Rummagene, which extracts columns of genes from supplementary tables. Genes are given as human symbols even where the study used another organism, and not in the table's order.

Genes (14): CCR4, CD19, CD22, CD274, CD33, CD38, CD52, CTLA4, EGFR, ERBB2, KDR, TNFRSF17, TNFRSF8, VEGFA
Column: fimmu-13-961805.nxml--Therapeutic_mAb
Caption: CD19. In 2017, the FDA approved two CAR-T products targeting CD19 (Kymriah and Yescarta, **Table 3**)  Summary of major marketed and clinically reported adoptive cell therapy (Up to March 2022)CD19BCMACLDN6NY-ESO-1PRAME–NKG2DCD7CD33

Genes (7): CD19, CD33, CD7, CLDN6, KLRK1, PRAME, TNFRSF17
Column: fimmu-13-961805.nxml--Target

Paper: PMC9592930
